Paper: PMC2838940
Source: Rummagene, which extracts columns of genes from supplementary tables. Genes are given as human symbols even where the study used another organism, and not in the table's order.

Column: v1.xml-Table_2-Closest_gene
Genes (10): GPC5, PPP3CC, MCM8, EVI5L, ST8SIA5, PRR16, HLA-B, AOAH, SORBS3, ZNF652
